Paper: PMC4359249
Gene lists read by software from the paper's tables and supplementary files (Rummagene). Names were converted to human gene symbols, whatever the organism studied; row order is not kept.

Column: oncotarget-06-696-s001.pdf-3-Unnamed_0
Caption: CDKi with different CDK specificity and selectivity: PD0332991 (palbociclib), SNS032 and dinaciclib (Fig. 1a, **Supplementary Table 1**)
Genes (5): RFC3, MYCN, PCNA, BUB3, DUT

Column: oncotarget-06-696-s001.pdf-6-Unnamed_0
Caption: CDKi with different CDK specificity and selectivity: PD0332991 (palbociclib), SNS032 and dinaciclib (Fig. 1a, **Supplementary Table 1**)
Genes (18): RPA3, MKI67, ERBB2, FOS, CCNA1, MCM6, AKT3, SMC2, PLK1, CCNE1, KIF22, EZH2, CDC14B, EGFR, TWIST2, TWIST1, CDT1, ELF1

Column: oncotarget-06-696-s001.pdf-7-Symbol
Caption: CDKi with different CDK specificity and selectivity: PD0332991 (palbociclib), SNS032 and dinaciclib (Fig. 1a, **Supplementary Table 1**)
Genes (10): ELF1, TFDP1, CCNA1, TWIST2, CDT1, RB1, ERBB2, CCNE1, ELF2, CKS2

Column: oncotarget-06-696-s001.pdf-10-CDC25B
Caption: CDKi with different CDK specificity and selectivity: PD0332991 (palbociclib), SNS032 and dinaciclib (Fig. 1a, **Supplementary Table 1**)
Genes (5): ETV4, TWIST1, ETV5, AKT3, EZH2

Column: oncotarget-06-696-s001.pdf-11-Symbol
Caption: CDKi with different CDK specificity and selectivity: PD0332991 (palbociclib), SNS032 and dinaciclib (Fig. 1a, **Supplementary Table 1**)
Genes (29): CCND3, RB1, E2F2, POLA1, POLA2, DUT, CDT1, CDC6, AURKB, BUB1, CCNA1, RPA3, CKS2, CCNE1, CCND1, KIF4A, CDK2, MCM7, RPA2, RRM2, CDC14B, TOP2A, CCNE2, NPAT, RFC4, MCM2, CDC45, RFC2, POLD1

Column: oncotarget-06-696-s001.pdf-14-CDC25A
Caption: CDKi with different CDK specificity and selectivity: PD0332991 (palbociclib), SNS032 and dinaciclib (Fig. 1a, **Supplementary Table 1**)
Genes (15): JUNB, ETV4, ERBB2, TWIST1, ELF1, FOXM1, ELF2, CDC25B, AURKA, AKT3, FOXO3, SNAI2, EZH2, ETV5, RAD51

Column: oncotarget-06-696-s001.pdf-15-Unnamed_0
Caption: CDKi with different CDK specificity and selectivity: PD0332991 (palbociclib), SNS032 and dinaciclib (Fig. 1a, **Supplementary Table 1**)
Genes (18): KIF22, CDC25A, E2F2, EZH2, CDT1, ETV4, MCM7, ETS2, CHEK2, RFC3, ERBB2, CDC6, ETV5, E2F3, AURKB, PLK1, MYC, SMC2

Column: oncotarget-06-696-s002.xlsx-OAW28-Unnamed_10
Caption: (Fig. 2a). The resulting cell lines were analyzed by array-based comparative genomic hybridization (aCGH, **Supplementary Table 3**)
Genes (11): CDK2, CDKN2C, MYC, AKT1, CDKN2A, RB1, CCND2, AKT3, EGFR, E2F2, E2F1

Column: oncotarget-06-696-s002.xlsx-OAW28-SNS-R-Unnamed_10
Caption: (Fig. 2a). The resulting cell lines were analyzed by array-based comparative genomic hybridization (aCGH, **Supplementary Table 3**)
Genes (11): CCNE1, CDKN2C, E2F1, CDK2, EGFR, AKT1, AKT3, CCND2, MYC, CDKN2A, RB1

Column: oncotarget-06-696-s002.xlsx-OAW28-PDSNS-R-Unnamed_10
Caption: (Fig. 2a). The resulting cell lines were analyzed by array-based comparative genomic hybridization (aCGH, **Supplementary Table 3**)
Genes (12): RB1, CDKN2A, EGFR, E2F1, CCNE1, AKT3, MYC, CDK2, ETV5, CDKN2C, AKT1, CCND2

Column: oncotarget-06-696-s002.xlsx-OV90-Unnamed_7
Caption: (Fig. 2a). The resulting cell lines were analyzed by array-based comparative genomic hybridization (aCGH, **Supplementary Table 3**)
Genes (8): RB1, ETV5, CCNE1, CDKN2A, AKT2, CDK4, VIM, HRAS

Column: oncotarget-06-696-s002.xlsx-OV90-SNS-R-Unnamed_10
Caption: (Fig. 2a). The resulting cell lines were analyzed by array-based comparative genomic hybridization (aCGH, **Supplementary Table 3**)
Genes (7): ETV5, CCNE1, CCND2, ERBB2, EGFR, CDKN2A, CDK4

Column: oncotarget-06-696-s002.xlsx-OV90-PDSNS-R-Unnamed_10
Caption: (Fig. 2a). The resulting cell lines were analyzed by array-based comparative genomic hybridization (aCGH, **Supplementary Table 3**)
Genes (10): EGFR, YAP1, ETV5, ERBB2, CCND2, PTEN, CDK4, CDKN2A, CCNE1, CCND1

Column: oncotarget-06-696-s002.xlsx-SKOV3-Unnamed_10
Caption: (Fig. 2a). The resulting cell lines were analyzed by array-based comparative genomic hybridization (aCGH, **Supplementary Table 3**)
Genes (10): E2F1, PRKCA, PTEN, CCND2, MYC, ERBB2, KRAS, AKT3, E2F3, E2F2

Column: oncotarget-06-696-s002.xlsx-SKOV3-SNS-R-Unnamed_10
Caption: (Fig. 2a). The resulting cell lines were analyzed by array-based comparative genomic hybridization (aCGH, **Supplementary Table 3**)
Genes (9): IL1RAPL2, MCL1, ETV5, PTEN, CCND1, YAP1, MYC, IL1RAPL1, ERBB2

Column: oncotarget-06-696-s002.xlsx-SKOV3-PDSNS-R-Unnamed_10
Caption: (Fig. 2a). The resulting cell lines were analyzed by array-based comparative genomic hybridization (aCGH, **Supplementary Table 3**)
Genes (11): CCND2, ERBB2, ETV5, MYC, CCND1, PTEN, AKT3, YAP1, SHH, PRKCA, CCND3

Column: oncotarget-06-696.pdf-3-Symbol
Genes (28): FOS, ETV4, CDK1, CDC25B, CDC25C, CCNA2, EZH2, NDC80, RB1, MKI67, JUNB, CCNA1, FOSB, CCND2, MYC, CCNB1, CENPE, CCNE1, ETV5, ID2, TTK, MYB, ELF2, PIK3CB, CDC6, AURKB, BUB1, CDKN1A
